Source: Rummagene, which extracts columns of genes from supplementary tables. Genes are given as human symbols even where the study used another organism, and not in the table's order.

Genes (11): AKT1, BCAS3, CHPT1, FADS1, GSTA5, MAF, RER1, RGS14, SLC23A1, SLC23A3, SNRPF
Column: dc201328.nxml--Nearest_gene
Caption: Genome-wide meta-analysis identified 11 independent genomic loci associated with plasma vitamin C levels (**Table 1**)  Lead SNPs identified in the genome-wide meta-analysis of plasma vitamin C across four cohort studies (Fenland, EPIC-Norfolk, EPIC-InterAct, and EPIC-CVD)*RER1SLC23A3SLC23A1RGS14GSTA5FADS1SNRPFCHPT1AKT1MAFBCAS3

Paper: PMC7783939
